Source: Rummagene, which extracts columns of genes from supplementary tables. Genes are given as human symbols even where the study used another organism, and not in the table's order.

Genes (152): ABCA7, ADAM22, AFG2A, ALCAM, ANKRD46, AP4M1, ARFGAP3, ARHGEF25, ATP2B1, BACE2, BARD1, BICD2, C1GALT1C1, C8orf82, CACNA1C, CAP2, CAPZB, CARMIL1, CCDC191, CCNB2, CD46, CEP170B, CFAP45, CIART, CIC, CMC2, COL11A1, CRB1, CSMD3, CSPG4, DALRD3, DCLRE1A, DGKH, DTX3, EIF3A, ENAH, ENAM, ERBB3, ERI2, EXOSC10, FAM221A, FBXO8, FOXN4, FSIP2, FUBP1, FUBP3, GLIPR1L2, GNA13, GPR149, GTF2A1, HDX, HERPUD1, HIVEP3, IKBKB, ITGAX, ITPR3, KAT6A, KAZALD1, KCNJ11, KCNJ14, LAMA1, LMTK2, LRP1B, LTN1, MAGI2, MALRD1, MAP2K1, MDM2, MINAR2, MIPOL1, MTARC2, MYH8, MYO15B, N4BP2L2, NAALADL2, NAXD, NLRP8, NOS1AP, NSD2, OBSCN, ODAD2, OPRM1, OR2F2, OSBPL5, PARD3, PAX3, PCNX4, PIH1D1, PKD1L3, PKP1, PLAGL1, PNPLA4, PON2, PPFIBP1, PPP1CC, PPP1R3B, PROSER1, PRSS53, PTCHD1, RALGAPA2, RARB, RGS4, RHBDD3, ROBO2, ROR1, ROR2, RPS6KB2, RRS1, RYR2, RYR3, SACK1F, SALL4, SCN2A, SCN9A, SEMA3B, SFPQ, SGSM2, SLC17A6, SLC25A41, SLC35A5, SLC39A12, SLC9C2, SLCO4C1, SLITRK6, SND1, SOX9, SPDYE4, SULT1C4, SYNPO2L, TCP1, TELO2, TENM2, TMEM202, TMPRSS6, TOMM20, TOR4A, TRIO, TRPM6, TSPYL2, TSR2, UNC80, UPRT, VPS29, VWA5B2, WDFY4, WDPCP, YAE1, ZFP82, ZNF385D, ZNF568, ZNF600, ZRANB3
Column: Table_1.xlsx-IM-R1-Hugo_Symbol
Caption: variants differed between 103 and 195 in the TKI-resistant sublines ( Figure 1C , **Supplementary Table S2**)  Click here for additional data file

Genes (87): ABCG8, ATP2B1, BARD1, BTK, BUD31, C1GALT1C1, CACNA1H, CAP2, CBY3, CD300LB, CD46, CD48, CDKN1A, CEACAM20, CEP170B, CIC, CPA2, FAM221A, FOLH1, FOXN4, FUBP3, GLIPR1L2, H4C11, HMCN2, HYDIN, IFITM10, ITGA4, KAZALD1, L1CAM, LIPE, MT-ND1, MYO15B, MYO5C, NOBOX, NSD2, ONECUT2, OPRM1, OSBPL5, OTOG, P4HB, PACSIN3, PAX3, PCNX4, PDGFRB, PIP4P2, PKD1L3, PLAGL1, PLD5, PLS3, POU6F2, PROSER1, PTCHD1, PTPN11, RELA, RGN, RHBDD3, RIOK2, RNF185, ROBO2, RRBP1, SALL4, SLC16A12, SLC25A3, SLC35A5, SPDYE4, SUSD1, TECTA, TELO2, TIAM2, TLR8, TMEM202, TNC, TOR4A, TRIM17, TRPM6, TSR2, TTBK1, TWNK, UBE2U, UBE4B, UPRT, VPS16, YBX1, ZFP82, ZNF208, ZNF518B, ZNF804A
Column: Table_1.xlsx-IM-R2-Hugo_Symbol
Caption: variants differed between 103 and 195 in the TKI-resistant sublines ( Figure 1C , **Supplementary Table S2**)  Click here for additional data file

Genes (163): ABCA7, ADAMTSL4, AMOTL1, ANKRD46, AP5B1, AR, ARFGAP3, ARHGEF25, ARL14, ATP2B1, AWAT1, B3GNT4, BICD2, C8orf82, CACNA1C, CAP2, CARMIL3, CASS4, CBR3, CCT6B, CD46, CD55, CDH19, CEP170B, CEP19, CFAP45, CFTR, CHIT1, COL11A1, CSMD3, DALRD3, DAPL1, DCLRE1A, DDX11, DDX54, DENND4A, DGKH, DYSF, EEF1AKMT2, EIF3A, ELMO3, ERBB3, ETFDH, EXOC3L2, EXOC8, FBXO8, FOXN4, FRYL, FUBP3, FXYD1, GLIPR1L2, GNA13, GPR149, GSTA1, GTF2A1, HERPUD1, HIP1R, HIVEP3, HSD17B7, HTR1A, IFFO2, IFRD2, IGF2R, IRX2, JUND, KAZALD1, KMT2D, KRAS, LAMB4, LDHD, LMTK2, LRRC53, MAZ, MDM2, MIB1, MICAL3, MINAR2, MLLT3, MT-ND1, MTX1, MYH1, MYO15B, N4BP2L2, NEDD8, NOP16, NPAS4, NSD2, NXPH2, NYX, OBSCN, ODAD2, OR2F2, OSBPL5, OSMR, PAPPA2, PAX3, PCNX4, PHF14, PIAS4, PIH1D1, PKD1L3, PKHD1, PKP1, PLAGL1, POLD3, PPP1R1B, PPP1R3B, PRKCB, PROCA1, PROSER1, PTCHD1, RAPGEF4, RARB, RBMX, RERE, RHBDD3, RNF214, ROBO2, ROR2, RYR3, SACK1F, SCN2A, SELL, SEMA3B, SFT2D2, SH3RF2, SHANK3, SKOR2, SLC15A2, SLC35A5, SLC3A2, SLC9C2, SLITRK6, SLTM, SND1, SPDYE4, SPRR4, STIM1, STPG4, SUSD1, TECTA, TELO2, THNSL1, TMEM202, TOR4A, TRIM4, TRPM6, TSPYL2, TSR2, TTLL12, TYRP1, UPRT, VN1R4, VPS18, VPS29, VWA5B2, ZFHX4, ZFP82, ZNF138, ZNF267, ZNF385D, ZNF843, ZNF875
Column: Table_1.xlsx-IM-R3-Hugo_Symbol
Caption: variants differed between 103 and 195 in the TKI-resistant sublines ( Figure 1C , **Supplementary Table S2**)  Click here for additional data file

Genes (104): ADGRL3, ANTXRL, ARFGAP3, ARHGEF25, ATP2B1, BARD1, BATF2, BICD2, BIRC6, BNC2, BRSK2, C1GALT1C1, CACNA1C, CAP2, CARMIL3, CCDC38, CENPF, CEP170B, CNOT7, COL11A1, COPZ1, DAPL1, DCLRE1A, DENND2B, DISP3, DPYSL3, ECT2L, EML4, EP300, FMN2, FOXP2, FRY, FUBP1, FUBP3, GABRA6, GALNT1, GLCE, GTF2A1, HERPUD1, HMCN2, KCNJ3, KIF21B, KRAS, KRTAP10-2, LRFN5, MAOB, MAZ, MGA, MYH1, MYLK, MYO15B, MYO1E, NDRG3, NSD2, NT5C1A, NYX, OPRM1, OSBPL5, OSGIN1, OTOG, PAX3, PCNX2, PCNX4, PDPN, PLAGL1, POLD3, PRKCZ, PROSER1, RARB, REXO1, RFX6, RHBDD3, RNF150, ROBO1, ROBO2, ROR1, RYR3, SACS, SELL, SELP, SHISA6, SKOR2, SLC35A5, SLITRK6, STXBP5, SUSD1, SYTL2, TBCD, TECTA, TFAP2A, TGS1, THNSL2, TLN1, TOR4A, TRPM6, TSPYL2, TSR2, TTLL12, UPRT, VPS18, XDH, ZFHX4, ZNF763, ZNF814
Column: Table_1.xlsx-IM-R4-Hugo_Symbol
Caption: variants differed between 103 and 195 in the TKI-resistant sublines ( Figure 1C , **Supplementary Table S2**)  Click here for additional data file

Genes (144): ABCA7, ADGRF5, AKR1B10, AP4M1, ARFGAP3, ARPP21, BARD1, BIRC6, BRCA1, C1GALT1C1, C8orf82, CACNA1C, CACNA1D, CAP2, CAPS2, CCDC89, CD226, CENPF, CEP170B, CETP, CHIT1, CIC, CNOT7, CR1, CSMD3, DALRD3, DAPL1, DDX54, DEK, DHRS7, DYSF, DZIP1L, EFCAB5, EMX1, EPHX1, ERBB3, ERI2, FAM217A, FBXL15, FIGN, FUBP3, GALNT9, GLIPR1L2, GNA13, GTPBP2, HEATR1, HERPUD1, HMCN2, IMPG1, KCTD9, KMT2D, KRTAP10-2, LDHD, LRRC28, LRRK1, LRRTM1, MAP2, MAP4K3, MAZ, MB21D2, MFSD12, MGA, MINAR2, MRPL22, MRPL39, MYH9, MYO15B, MYO5C, N4BP2L2, NCAN, NSD2, NUMA1, ODAD2, OPRM1, OSBPL5, OTOG, PAX3, PAXX, PCDHGA2, PCNX4, PGM3, PIAS2, PIH1D1, PKD1L3, PLXNA4, PRICKLE1, PROSER1, PTCD3, PTK7, RAD51AP2, RARB, RASL10A, RERE, RHBDD3, ROBO2, RSPH14, SACK1F, SBSN, SCN3A, SCN8A, SCN9A, SEC16B, SELL, SH3RF2, SHQ1, SIGLEC9, SKOR2, SLC35A5, SND1, SNU13, SON, SORCS3, SPDYE4, SSC5D, STPG4, SUPT16H, TAAR1, TANC2, TDRD7, TECTA, TELO2, TIAM1, TLR4, TMEM202, TOR4A, TP53INP2, TP63, TPGS2, TPST1, TRIM55, TRIO, TRIOBP, TRPM6, TSPOAP1, TTLL12, UBP1, UBXN8, UPRT, VWA5B2, ZFHX4, ZNF385D, ZNF76, ZNF776, ZSCAN23
Column: Table_1.xlsx-N-R1-Hugo_Symbol
Caption: variants differed between 103 and 195 in the TKI-resistant sublines ( Figure 1C , **Supplementary Table S2**)  Click here for additional data file

Genes (102): ABCA13, ARFGAP3, ATAD3A, BACE2, BARD1, BICD2, C1GALT1C1, C8A, CACNA1C, CEP170B, CEP192, CFAP45, CHIT1, CHST15, COL11A1, CRPPA, CTNNA3, CTSH, DACT1, DDX54, DNAAF11, DSG1, DSG4, DVL1, DYRK1A, EPHA5, ERBB3, FUBP3, HERPUD1, HIP1R, HMCN2, HMGCR, HPS6, HSD3B2, INPPL1, IZUMO2, MAP3K4, MED16, MEI1, MINAR1, MYO15B, MYO5C, N4BP2L2, NCOA7, NOP16, NRAS, NUMA1, NYX, ODAD2, OPRM1, OR2A5, OR5F1, PADI1, PAX3, PCNX4, PDE4DIP, PIH1D1, PKD1L3, PLAGL1, PLEKHG1, PLXNA4, POLD3, PROCA1, PRX, PTCHD1, RGS9BP, RYR3, SACK1F, SALL2, SETX, SGCD, SKOR2, SLC3A2, SLC7A14, SLC9C2, SND1, SORT1, SUSD1, TDRD7, TECTA, TELO2, TEP1, TMC5, TMEM202, TMEM68, TOR4A, TP53INP2, TRIM4, TRIM42, TRIO, TRPM6, TRRAP, TSPAN18, TTN, UPRT, VWA5B2, ZFHX4, ZFP82, ZNF28, ZNF479, ZNF527, ZNF76
Column: Table_1.xlsx-N-R2-Hugo_Symbol
Caption: variants differed between 103 and 195 in the TKI-resistant sublines ( Figure 1C , **Supplementary Table S2**)  Click here for additional data file

Paper: PMC10294234
